Paper: PMC8368024 (part 5 of 6)
Source: Rummagene, which extracts columns of genes from supplementary tables. Genes are given as human symbols even where the study used another organism, and not in the table's order.

Column: 41598_2021_96095_MOESM4_ESM.xlsx-1-5_vs_6-Gene
Caption: were divided into clusters according to the previous PCA results. Additionally, a Supplementary spreadsheet **3**  Supplementary Information 4
Genes (1529): PRADC1, NNMT, GNB5, LDB2, BLOC1S1, GPATCH4, HBG2, FLNA, COA3, SKP1, ABHD4, SUPT16H, PIAS4, SMOX, MRPS15, TUBB4B, VPS37B, C1S, FLCN, DCAF8, FLAD1, ZFPL1, PSKH1, PRR14L, RCSD1, MAN1A2, PRKAR1B, OBSCN, CGRRF1, MPIG6B, PSMC3, IL2RG, TLCD4, KDM5A, ISCA1, TMEM14C, RPL14, GPR146, TOMM7, KLF3, FAHD1, SMC4, MITF, BACE2, PPT2, TLR2, CCNJL, BCL2L11, RWDD1, LYRM9, CARHSP1, BTF3, C1orf122, TNS1, CDC42EP4, RFK, CEP162, SERF2, EIF4A2, BIN3, NEMF, RPS6, PINK1, TMEM70, CCND3, ZKSCAN5, BCORL1, CCDC159, RALGPS1, CRYBG1, DERA, CRYZL1, RCL1, TGOLN2, EIF3M, NFIX, CHID1, MAP3K10, NUBPL, MBD5, FAM120AOS, LINS1, LSM1, FBXL4, ARL16, RFC4, DYRK4, RPL35A, CTNNAL1, UNC13D, DDX56, BABAM1, TRAP1, AHSP, YIPF6, ENDOD1, TRNT1, COQ4, MXD4, SNIP1, KPNA4, NAA30, RPS15A, ZNF444, RPL4, XYLT1, DHDDS, JAKMIP1, EMC6, MAP4K5, FUNDC2, STK10, ADIRF, MRPL15, XPOT, OLA1, PRPSAP1, APOL6, STRADB, MOSMO, WDFY2, TAX1BP3, BIRC2, TMEM248, OAT, PARP14, LGALS3, ELF4, MIOS, ARHGAP30, C11orf96, SH3BGRL, PPARGC1B, C11orf58, QPRT, COX5A, CETN3, MZT1, RPIA, UBXN2A, FBXO7, RPS6KC1, WNK1, SNX8, IMMP1L, CCDC18, ZSWIM1, NUP107, ARHGAP25, HAGH, DCUN1D5, TRUB1, ANP32B, ASCC2, E2F4, TCEAL4, AGAP2, PCLAF, IL6ST, CIZ1, AMFR, WDR1, TIMM50, TRIP12, ALAD, BCL2L13, TAOK3, HMGN5, TWF1, GAMT, EPN1, EIF3H, PNP, RIN3, STK25, ERCC3, SNRNP25, RBM4B, PAG1, MOAP1, FEM1B, GTF3A, COX6C, FBXO4, UBFD1, COPS2, DUSP28, HPS1, CASP8AP2, PYM1, TMEM158, OAS2, MAP2K4, HMBS, RPP25L, BECN1, CCT2, PPP6C, ISG20L2, UPF1, SRP54, EVI5L, APOBEC3D, PCTP, TSLIG3C, CZIB, RUNX3, MYO1C, ARMC8, DCTPP1, FAM204A, FRA10AC1, BCL2L1, H1-2, ORC4, FGFR1OP2, ABCA2, SPATA13, HDGFL3, PRR14, KIF13B, COPS4, NDUFB5, GOLPH3L, SIK2, CNDP2, TRIM58, RLIG1, RIOK3, XK, HIVEP2, RPS7, ZNF430, DMAC2L, HSD17B10, CCNI, UBL7, CHD3, PPP1CB, ITSN1, NPL, ATF6B, FBXL3, SOCS5, LNX2, UBE2H, CHCHD6, SNTA1, FAM107A, TIPRL, CIAO2A, MGST3, TULP3, UROS, ORAI3, SLC35B1, CPEB3, ATP5F1C, TXNL4A, STK17A, SQSTM1, UQCRQ, CYB561A3, DYNC1H1, NDFIP2, RSKR, KIFAP3, TMEM63A, MXI1, GPX3, SPHK2, KEL, PBX1, OXSM, NACA, YPEL4, MIB2, PRELID3B, GUK1, YOD1, PROSER1, STARD3NL, NOTCH1, VCF1, POLR2M, GOLGA7, SLC2A1, CCNB1IP1, INSR, COX11, ENTPD5, WWC2, GTF2A1, MSRB2, ZNF557, MRPL14, GPLD1, TMEM141, EIF1AX, SUGT1, PPIA, SNCA, RPL31, SLF2, CYBRD1, MICU2, PCIF1, TMEM9B, TANGO2, CSNK1G3, ING2, FAM50B, IKBKB, SLC22A4, NDUFA1, MRFAP1, STK36, RSAD2, PPM1A, PCMTD2, TRIP11, SPG11, SP140L, EEIG1, TNPO3, MAN1A1, MARCHF3, RAD23A, MIEN1, RRAGA, LRRFIP1, LARP4, SPTB, ARL6IP1, RAVER1, STMP1, NRGN, FBXO48, NUDT4, GCLC, LYRM2, ANKRD26, IAH1, ZBED11, RSU1, ZBTB16, LZTFL1, U2AF2, INO80, KCNH2, ARHGAP45, GLG1, SNX4, KAT2B, GNAZ, NFU1, MAP3K3, SSPN, TMCO4, MRPL47, ZNF511, RETREG2, CENPK, SERPINB9, C18orf21, MTCH1, MOB1B, GNAI2, ARL14EP, MYOM2, OSTM1, ABCC4, DDR1, EIF2AK1, STIM2, RBMX2, MORF4L1, NFIA, CARNMT1, TMEM39B, MIER3, M6PR, RASGRP3, USP7, STK4, NEDD4L, MARCHF6, ZC3H6, SVIP, TBC1D17, SELENOM, TLR6, H2AC20, PDCL, EEF2K, CUL4A, HES6, PNO1, DCTN3, ARID3A, SPECC1, KLHL27, PTS, RPS16, SAP30L, FAM228B, IFIT1B, CAVIN1, NUAK1, MOSPD1, NECAB3, TAF1D, GLRX, CNOT6, PLEK2, SLC5A6, SLC29A1, MON1B, SEPTIN6, COPS5, ASH2L, C9orf78, HEBP1, FAM117A, DCAF6, RBX1, ZSCAN5A, FTL, NUTF2, SLCO3A1, UBE2D2, IL17RA, ZSWIM9, SNRPD2, EPB41, TMEM183A, DDX17, DYNLL2, RAB37, TBPL1, TSR1, FAM20B, MED15, STT3A, LY96, MRI1, SLC39A13, ABHD13, PSEN2, EMCN, CAMTA1, EP400, KCTD20, HDGF, PHKG1, TCF20, PMVK, ARHGAP11A, MT1X, IL21R, LFNG, MRPL27, NR2C2, CA5B, ARID1A, CCDC82, PPOX, BTN2A1, RPS3A, DEXI, RIOK1, CNPPD1, PLAGL1, POMGNT2, SLC38A10, CCNDBP1, TADA2A, DCP1B, FCHO2, OPA1, COX19, PRDX2, CSNK2A1, INPP5B, AHI1, TIMMDC1, CLIC4, CNOT9, GAS6, TRIR, TMEM229B, DTX3L, PTP4A2, NBPF19, MED25, MST1, WBP4, SDC4, CAPRIN2, CROT, RDH11, NDUFA2, NBEAL1, MON1A, FECH, MALT1, ZNF516, CCDC43, ACTA2, PPP3CB, PIGC, TAF12, PXMP4, PHF19, DNAJA2, RPL27, PPDPF, PLEKHA3, SEL1L3, RPL37, ATP8B2, FAHD2A, DCUN1D1, ATP5PD, NEK1, REXO2, RPS27, NAA16, NSUN3, CCDC86, SYF2, RAP2A, EMILIN2, ADAR, WDR45, GAB1, WDR26, SLC25A37, POLR1D, FLACC1, ZDHHC3, CCDC66, MGRN1, TRIM38, MGAT5, RNF125, DDB1, AMOTL1, RPL32, SLC14A1, TGM2, MRPS16, RPL24, ENOSF1, JAK3, SORL1, KCMF1, PRMT2, ACP1, C5orf63, UBE2F, CTCF, MAP3K14, ZFHX3, RPL38, CTSF, EAPP, PRKCB, RPS29, PSMB7, TMEM14A, BLTP2, MX2, TRMT112, BOLA3, MIMS2, SIAH2, AP4B1, PLPP3, SESN3, MFN2, FKTN, HBD, MKRN1, KIF5B, KIF20B, KLHDC2, ITFG2, UBQLN1, SLC39A7, CEP20, RNF14, C9orf40, AKR7A2, SMUG1, ELOVL6, IGF1, GFI1B, C1QBP, MYNN, CDKL1, PPM1M, XPO7, PMP22, CENPE, UBXN11, TPGS2, PA2G4, UBE2B, SLC4A1, ATP5F1B, GDE1, NDUFB10, PBX4, NAP1L4, PDS5A, TRIP10, HBA1, CSPP1, SLC25A53, NSUN4, CHIC2, CISD2, FOXO3, KARS1, CLSTN3, JARID2, HECTD3, SLC25A39, MRPL40, DPH3, HS1BP3, PIGV, ABHD2, GGA3, GMPS, SLC25A3, RHBDD1, GRAP2, FBXO30, NKAPD1, LYRM7, SLAMF7, COPZ1, SCOC, SNX3, SLA, CREG1, MICAL2, METTL15, DEK, ARL4A, PIP4K2A, UXT, PITPNM2, SLC6A9, RAP1GAP, TJP2, MCM4, BRIX1, PKIG, STX2, NBL1, TTC1, ATP11A, COA8, JAGN1, DESI1, MCM3, LAX1, YIF1A, HCCS, DCAF10, KLHL18, RMND5A, HBB, AIDA, ESD, FARSB, ZNF710, CASP2, S100A13, RB1, PRPF4, SEMA4A, DPF2, FAF1, UTRN, UBN2, PSTPIP1, FGGY, MIF4GD, MRPS21, PCF11, MARCHF8, NOMO1, MCRIP2, C11orf71, LRRCC1, COPS3, CMTM7, COX6A1, PATL2, TRMT1L, ANAPC16, INPP5F, BAG1, ELAC2, DPF3, TCEA1, TSPAN33, CDKN2C, TSPAN14, ZNF83, PPP4R2, PSD4, TCF3, RBBP6, SSBP3, POLD2, RPS10, COMMD3, C12orf57, CLIC2, MT-CO1, PFDN4, TBC1D1, ACKR1, NDUFV3, HBA2, NDUFB2, VPS4A, HMGB3, FEM1A, EI24, EIF2S1, MAF1, NDUFB6, SMIM5, ATP5PF, CHCHD3, SSNA1, MOB3B, RANBP10, TCP11L2, C15orf61, UBB, TRIOBP, PRR5L, GPX1, ZFAND5, PHKA2, DOCK8, THAP12, FAS, ITM2B, EMC4, AURKA, USP48, NCOA4, BNIP3L, CDCA4, RNF157, ODC1, GGCT, CCNG1, CRIPT, PKD1, EEF1A1, FUS, CLCN3, DUS1L, RARS1, TSPAN17, DHX29, TOB2, AK9, ORMDL3, WARS2, FAXDC2, FCRL3, CEP68, DDX50, PPP3R1, AGER, LARP4B, ABCC5, EVI2A, ALAS2, PDIA3, RPS2, C19orf53, GATC, B3GALT4, CDS2, CCDC7, AKAP7, EBF1, ENO3, UBASH3B, ATP6V1H, EHMT2, CHN2, INPP5K, KRT1, KLF10, NATD1, EIF5, RPL9, ICE2, PTRH2, RCOR3, TOGARAM1, NLRP1, ARHGAP26, UQCR11, TAF7, C5orf15, PFDN5, YPEL3, MARCHF2, PARP4, EID1, PRDX6, DIAPH1, SMIM20, NDUFAF6, ADD2, TENT5C, TTBK2, FZD5, STING1, ZBP1, CLEC2D, METTL25B, CHPT1, SEMA4C, PHB1, DRG1, MAP4K2, KANK2, PDCD10, NEK7, MAFK, CCDC91, COX17, FBXL12, BBOF1, DCAF11, EXOSC8, KBTBD3, COX7A2, LEMD2, ELP4, SLF1, MRPL52, RNF11, PACS1, LLGL2, MYL4, BPNT1, CDK5RAP1, DGAT2, RAB11B, NAPA, HES1, TBL1XR1, POLR2K, MRPL21, ZNF689, SIMC1, CUL5, CMC1, CLUH, PIK3R3, BRK1, STAU1, CDK9, HEXIM1, JTB, FAM133B, ANKRD9, TSPAN31, ITGAM, NDUFAF3, LENG1, IFT20, ALCAM, RNF167, TAF13, VTA1, TPT1, TERF2IP, LY75, COA1, MYL6, RBMS3, BOP1, MSI2, CAMKK1, MALSU1, MMP24OS, PSMA7, SCLT1, CNOT10, GNPTAB, ETFRF1, VRK1, RBBP8, GIT2, B4GALT2, RNF139, KRR1, HTRA2, CD2AP, STXBP5, WDR13, CPEB4, DRAP1, MYH9, TNNC2, SLC15A4, ATP2A2, RUNDC3A, PI4K2B, PRKAB2, NAPG, TRAF5, SETBP1, TCAF2, EGFL7, PLAG1, ELOB, CSDE1, EIF3B, TLN2, BMP2K, TAB3, ST7, GPR162, CHP1, RRP7A, GID8, COX20, AGPAT3, CAPN10, DNPH1, TMA7, NASP, JAZF1, MPC2, KATNA1, ZBTB44, CASZ1, BRD10, RAN, TYW5, IFI27L1, NPRL3, AP2M1, ATP5F1E, CMPK2, BLOC1S3, NDUFS6, USP1, UBN1, PSMD1, RPLP1, CMSS1, NT5C2, TUBG1, PSMF1, RDH14, DBT, CRTAP, YBX1, CDIPT, RB1CC1, CTU1, TCEANC, ANAPC7, RNASEH2C, RPL11, RILP, CPNE5, ALKBH5, KEAP1, CAMK1D, RSL24D1, PRAM1, RGS10, FBXW7, MTHFD2L, ATXN1, FGD3, NCK2, LPL, TRRAP, RHOH, KANSL1L, SURF6, SMARCAL1, CDC16, CARM1, GTPBP6, MT2A, TZMP1, ADIPOR1, SEC16A, PTCD1, PABIR2, AKAP19, NENF, CEP43, USP6NL, RAB6B, UBA52, TBCEL, LYL1, FOXO4, DIP2C, AKR1C3, MYL6B, KDM2A, MCMBP, VAMP1, ABTB1, EIF1, PIK3CA, CAMLG, EIF5A2, PTP4A3, IMPA2, AQP1, DHCR24, FAM78A, LIMS2, TBC1D22B, RPL22, TMEM126A, IFT52, RPL35, POU2F2, RPL18A, SART1, SCN1B, HIKESHI, UBE2D4, MACO1, MSTO1, ERFE, FAM89B, HAUS8, CUL1, CMAS, SMDT1, STOM, RASGEF1B, ACO2, RPS5, BMP1, USP33, UROD, EMC3, MRPL20, SELPLG, LTAP1, ASB8, FRMD4A, PINX1, MRPL54, CREBL2, IPO5, SPIRE1, ADGRE5, ECH1, ZMAT2, ABI3, LPXN, PCNT, FBXO31, DCUN1D4, CA1, SMCHD1, TBC1D23, MBNL3, PCED1B, RPL41, TSPAN5, RPS15, TIMM23, WBP2, RBM18, IFI27, OSGEP, MAN2A2, SLFN12L, TRIM66, TRIM7, ERMAP, TMEM59, EPB42, TUBGCP4, NXN, PDK2, DAPK2, PCNX1, UBE2K, PM20D2, NUP85, RASD1, TPP1, HMGB1, DYNLL1, GLRX3, THOC7, OSER1, MRPL37, TRAPPC3, PTTG1, RAB13, SLC75A1, CHMP3, CMIP, ARHGEF12, MRPL30, PCMTD1, SPN, DENND4A, NOC2L, TIMM21, ZER1, GYPB, EMC9, CALCOCO2, CHMP2B, SDE2, C6orf62, FDFT1, SELENBP1, COXFA4L3, KANSL2, PDAP1, ZNF701, DOCK10, COX7C, LARP1B, ZNF611, RPL30, METTL22, FBLN5, TRAK2, POLR2J, SNX2, PLA2G12A, EIF3J, CTDNEP1, TAB2, HSH2D, HAVCR2, UBL5, ACAA2, LILRB3, CD244, TXNL1, COQ8A, APEX1, NUDT2, CABIN1, SLC25A46, PDE6D, CCT4, RTCB, CNTLN, SOX6, PCGF5, SHOC2, NSA2, IBA57, SRRD, PDZD11, SASH1, PHYKPL, GPX4, PRKAR2A, BROX, IPO13, FAU, TMOD1, DOCK6, ZNF600, ALDH5A1, ARPC1B, VPS50, ATP1A1, ELL2, MLXIP, BAIAP3, CARF, THAP11, RIOK2, FHL2, TECPR2, DISC1, FIS1, NUP88, PCBP2, RPL13A, CKS1B, ITGB1BP1, MYO1F, SCAMP2, SRSF8, SPG21, USP12, NINJ2, BLTP3A, UBE2M, BBS7, TUBB1, ZNF302, EIF2D, SRP9, TRIM52, MRM3, COXFA4, TRMT10C, CYFIP2, MYOM1, NTAN1, KIAA0513, GBF1, TMEM268, UBE2N, PLCL2, SH3GLB2, SNAPIN, ST7L, GMPR, VSIG10, EDRF1, CSE1L, BTK, MARCHF1, OST4, TSPYL1, NMD3, COX7A2L, TMBIM1, YBX3, METTL25, HECTD4, ARF4, RAB2B, FBXO9, IGF2BP2, COX6B1, PRDX5, TBC1D25, GPD1L, GCNT2, PPA1, TMEM222, ANAPC5, PTPN18, RPS17, SELENOK, UQCRC2, RPL29, AKAP17A, TMEM14B, VAPB, SMIM1, CACUL1, SAP25, GNAS, CYB5R3, TAL1, PNRC2, MKKS, USP38, TXNRD2, RUNDC1, CHMP5, RITA1, FASTKD2, SCAMP4, ATP5MK, SLC18B1, TRAPPC11, MT-ND3, PTRHD1, GKAP1, ARHGAP27, GSPT1, RBP7, ZHX1, ZBTB40, DNAJB9, RRAS, DDX19A, RAB8A, HSP90AB1, MAP2K3, TUBG2, ZNF628, PLD6, NHSL2, UBXN4, IQGAP1, RAB18, ADCY9, EXTL3, EIF1B, ACACB, TMCC2, FKBP1B, HDLBP, RIPOR3, GLRX5, ISCU, TRAM2, CMBL, H2AC25, HBM, CPLANE1, SH3KBP1, LMNA, CD99L2, SPATA20, SLC1A5, KLRG1, MTMR2, NDFIP1, SLC38A5, RPS11, LARP1, FBXO44, PLCXD1, ERO1B, TRMT5, CRAT, ARL6IP4, EIF4E, RSL1D1, PSMD11, ZRANB1, ACTN1, HECTD1, PTPN1, BTN3A2, GHITM, MTURN, RPL21, MGST2, DCTN4, SRSF3, DDI2, MAP3K5, SUCO, CEP57L1, SRP19, RNF123, BCL9L, ZEB2, ZNF589, MPP1, ACAT1, VPS13C, NOP16, EPC2, SOD1, CCDC15, TMEM230, SDHB, PSPN, STK38, TIAL1, FBRSL1, MARK3, GADD45A, ABHD11, REPIN1, GAB3, MCUR1, ANK1, SEC62, FXYD6, LRP10, TSLIG1, RPL7, GSKIP, NMRK1, COX7B, SUPT7L, KTN1, RPL6, DOCK11, BANP, KLHL7, C2orf69, PARK7, ANAPC13, MACF1, DRC4, PDPK1, UBE2E3, OPTN, ZNF44, SDSL, CHFR, WDR59, MAPK1IP1L, BTBD6, LRFN1, ADD1, ST13, KICS2, ZNF224, PTK2, DDX60, BPGM, TFDP1, ATG101, MAT2B, MRPS7, CELF2, STX18, ATP5MF, TXNDC16, CD59, RRP15, CHMP1B, PRKCSH, FKBP3, ABCB8, KMT5B, ITGB3BP, N4BP2L2, ZDHHC2, TRIM10, RBM7, ZC3H18, ZMPSTE24, ELOF1, NDUFA11, SLC48A1, ATOSB, SLC38A6, DCAF12, DNAJC2, EDC3, RPL12, MICA, HSD17B8, NAA20, GLT1D1, PDE5A, DRC8, RPL23, WRN, NACA2, VTI1B, PPP6R3, BRAF, E2F3, ABCB10, TRAPPC2L, PRKAR1A, EVI5, POFUT4, ACRBP, DCTN6, ATXN7, BSG, CASP7, GALNT3, GGPS1, ACSL6, STRN3, NT5M, SP110, USP14, GEMIN8, FAM174B, GABARAPL2, RPS13, STX7, RNF216, STRADA, NET1, ATL2, GPSM3, ATXN2L, SWT1, POC1B, NUP210, ECD, RASSF2, TNRC6A, TTI1, RNF103, TSFM, CCDC88C, CNOT12, PAK1IP1, KLHL12, STRAP, ACYP1, RAB12, DORIP1, NUP43, LRRFIP2, RAB3IL1, DCK, SCAF8, PYURF, ATP2B4, TRAPPC4, PAIP2, PPM1B, TAX1BP1, ACSF3, EVL, DEPP1, PIM1, ARRDC4, UQCRB, ETFA

Column: 41598_2021_96095_MOESM3_ESM.xlsx-Up-regulated_cluster-Unnamed_0
Caption: Hopkins statistic (H = 0.60). ANOVA with a Dunnett post-hoc test between the early (**2**)  Supplementary Information 3
Genes (450): MORF4L1, FAM204A, ACYP1, ANKRD9, TMEM9, YPEL5, CNOT6, ERMAP, UBL5, CKS1B, CCT4, CZIB, RTF2, RPS12, CYCS, CCDC91, OPTN, COXFA4, RPL32, FBXW7, RPL23, EIF1, CALCOCO2, HDGFL3, RIPOR3, UQCR11, RPS9, BLOC1S2, SUDS3, LYRM1, KEL, MZT2A, ORC4, TRMT1, CDC37, NDUFA3, MIMS2, NFU1, MVD, PTS, VTI1B, RPL41, YIPF2, CRAT, TPGS2, UBA52, MYNN, RPS10, MAN1A2, AKR1C3, ULK1, CDIPT, AP2M1, PPP1CB, RNF123, CIZ1, KLHDC2, ETF1, LY96, UBE2D3, ZER1, LZTFL1, SNRPD2, TSPAN17, JTB, CAMLG, TGM2, GADD45B, SNX3, HMGB1, HDDC3, SLC66A2, CHMP5, CRIPT, IGBP1, TMA7, NEK1, RBM8A, RCL1, ZC3H6, ETFA, NUDT2, UXT, CGRRF1, PSMB7, HEBP1, FAM120AOS, UROD, ISCA1, COX7A2, EIF3B, TAX1BP1, OSER1, PARK7, PSEN2, EIF1AX, IFI27, SRSF3, THOC7, UBE2M, ENTPD5, COPS3, WDR13, COA8, RPS18, TTC1, NDUFA1, ABTB1, RAB6B, RPS15, USP7, CIAO2A, H3C4, RPS17, METTL9, MPP1, MAP1LC3B, NAA10, EEF1B2, SZRD1, WDR83OS, ATP5PO, UQCRQ, TRIP12, GPX1, RWDD1, RPL39, WBP2, RPS15A, TMOD1, SUCO, H1-2, EIF1B, TFDP1, PERP, NAA38, H2AC25, CCNG1, CDKL1, EMC3, DCAF6, RMND5A, PPDPF, FDFT1, RPS5, IFT20, C11orf71, CMBL, HAGH, MYL6, SUMO3, C1orf122, RIOK3, FKBP1B, UBE2D2, ATP5PF, NENF, NDUFA2, TOMM7, NAPA, HPS1, CISD2, PNPLA2, TXNL1, MPC2, RAB13, TNIP1, SYF2, DYNLL2, LTAP1, RPS20, RPL6, TTL, MRPS21, CTDNEP1, CASC3, ANKH, POLR2J, PLEKHA3, TBC1D25, EIF3J, KCTD9, CNPPD1, C2orf69, YPEL3, RPL35, SNRPN, ANK1, HTRA2, CYBRD1, PINK1, CARHSP1, CBX3, MST1, TAL1, RPS27, FBXO30, IGF2BP2, PPP3R1, RAMP3, STK11, MOSPD1, COPS9, BLOC1S1, HK1, C6orf62, DUS1L, GPX4, DAP, SLC48A1, DEPP1, FOXO4, CLCN3, RHOB, PPM1A, OXSM, RPL35A, ETFB, ZRANB1, RPL11, YIPF6, FAM89B, PSMD9, USP12, SPSB3, SH3GLB2, RPLP1, CSDE1, FAU, CDKN2C, HES6, CREBL2, PALS2, PA2G4, NNMT, AMFR, STRN3, TRIR, ATP5ME, RPL7, ALKBH5, COX7B, H2AC8, RILP, TCEANC, GDE1, TMEM14B, GNAS, RAB5IF, MARCHF8, YY1AP1, FURIN, GADD45A, MARCHF6, NPRL3, ACHE, MARCHF2, SMIM5, PTP4A2, ANAPC16, C11orf96, DCAF10, PPT2, RNF14, PSMA7, KRT1, TBCEL, PSME4, FAXDC2, NTAN1, H2BC18, REXO2, MSI2, VCF1, SOD1, C12orf57, RPS25, TRAK2, C15orf61, DNAJA2, MIEN1, GADD45G, RSL24D1, MAP2K3, PCBP2, RETREG2, PDCL, PCMTD2, SLC6A9, H2AC20, RPL12, MAFK, DNAJB2, PCTP, SLC18B1, SRP14, C9orf40, KXD1, GBA2, NET1, MTURN, GID8, TRAPPC2L, GCNT2, OSBP2, TBC1D17, RPL9, SLPI, SMARCD3, NDUFB2, NSUN3, METTL22, MRPS15, ATP5F1E, PSMC3, ALDH5A1, RPL13A, PPP6C, SLC2A1, ATG4D, GTF3A, RPS14, ETFRF1, MRPS7, RPS13, H2BC4, KCNH2, PFDN5, POLE4, YPEL4, CHPT1, RPL24, ADIPOR1, RBX1, ATP5MK, LARP1B, FZR1, GID4, RNF187, CCNI, COX7C, MRPL43, SAP18, DHX40, FBXL4, SLC9D1, TJP2, RPS11, NDUFAF8, CD59, FIS1, TUBB4B, H2BC8, SKP1, RPS6KB2, NDUFA11, FBXO7, COPS2, SNF8, MAN2A2, RGS10, FEM1B, ING1, LSM1, UBE2H, GABARAPL2, RPL14, RPS19BP1, DPF3, GPR146, GHITM, DCAF11, SVIP, RNF139, AKT2, STMP1, GKAP1, RPS29, RPL30, PBX1, KCMF1, ZBTB44, PCGF5, UBE3B, RPL36, MMP24OS, TPT1, RPL31, CTNNAL1, RPL5, PI4K2B, AGBL5, TMEM63B, COX7A2L, KLF10, KLHL18, WNK1, DRAP1, ID1, USP48, ARF4, MAPKAPK2, PDK2, RCOR3, PCIF1, UBQLN1, RPS3A, H4C11, DCAF8, ST13, ATF4, H2BC5, AZIN1, TBL1XR1, ALAS2, BPGM, FBXO9, ACKR1, RPL27, CHMP3, SCOC, RPS8, LIMS2, MXD4, FRA10AC1, PTK2, ATP5MF, NAP1L4, STRAP, COQ7, MXI1, BIRC2, UBB, PTRHD1, FTL, TM7SF2, BSG, UBE2E3, XK, AIDA, CNTLN, TMCC2, CLIC2, SMIM1, OPA1, H3C10, AQP1, H2BC11, PSKH1, ELOF1

Column: 41598_2021_96095_MOESM3_ESM.xlsx-Up-regulated_cluster-Gene
Caption: Hopkins statistic (H = 0.60). ANOVA with a Dunnett post-hoc test between the early (**2**)  Supplementary Information 3
Genes (447): UBA52, ETFRF1, RAMP3, UBQLN1, MRPS21, RBX1, NDUFAF8, MTURN, GABARAPL2, MRPS15, METTL22, HMGB1, VTI1B, IGBP1, UQCR11, HK1, C11orf71, RPS10, REXO2, C15orf61, CASC3, GDE1, AMFR, SUDS3, TSPAN17, RETREG2, KLHL18, CSDE1, NDUFA1, ATP5F1E, RPL35A, EEF1B2, C6orf62, UBE2H, KCMF1, NDUFA3, LARP1B, SNF8, TCEANC, NDUFB2, TPT1, BLOC1S1, MAP1LC3B, NFU1, CMBL, RNF187, ATP5MK, MAP2K3, ETF1, MARCHF2, RSL24D1, UXT, RPS29, OSER1, NTAN1, CDKN2C, BSG, CARHSP1, XK, CHPT1, ZBTB44, PCMTD2, JTB, SH3GLB2, HES6, DNAJB2, FBXL4, COX7B, GKAP1, SOD1, MARCHF8, MZT2A, RPL32, BIRC2, H3C10, EIF1, RPS14, MRPS7, MST1, GTF3A, FKBP1B, NAP1L4, WNK1, CHMP3, PINK1, AGBL5, RPS6KB2, UBL5, AIDA, RPS11, MAFK, RPL30, TFDP1, ORC4, EMC3, ISCA1, DCAF6, FAM89B, DYNLL2, RPL14, ST13, MOSPD1, USP12, TM7SF2, NENF, RPS20, FZR1, FBXW7, RCL1, PNPLA2, TBL1XR1, AKT2, SRP14, SUMO3, RPL27, SUCO, STK11, CBX3, PSMA7, TRAPPC2L, UBB, TTL, H2AC8, PPP1CB, UBE2D3, GHITM, TAX1BP1, H4C11, MAPKAPK2, UBE2E3, EIF1B, ULK1, MYNN, CYCS, DNAJA2, YIPF6, TRIR, ATF4, CD59, CCNI, RTF2, KLF10, ELOF1, RPL23, CTNNAL1, LZTFL1, LYRM1, SLPI, CGRRF1, KRT1, DCAF10, MMP24OS, ACHE, CRIPT, C12orf57, PFDN5, STMP1, RNF123, FBXO9, RIOK3, PBX1, SAP18, RPS19BP1, YY1AP1, RPL5, UBE2D2, CCT4, EIF1AX, SLC66A2, KCNH2, POLE4, CRAT, FTL, RPS8, COPS9, ERMAP, MIMS2, PARK7, LY96, MAN2A2, RPS25, H3C4, RWDD1, FBXO7, NAA38, NAPA, HDDC3, COPS2, WDR13, COX7A2, COXFA4, ADIPOR1, NAA10, CNPPD1, ENTPD5, RCOR3, PLEKHA3, LIMS2, TRAK2, RPL39, TTC1, PDK2, C11orf96, ATP5MF, TMA7, TPGS2, TOMM7, LTAP1, COPS3, RPL31, ETFB, WBP2, RAB5IF, MAN1A2, DHX40, TRIP12, TGM2, SLC2A1, RPS12, DUS1L, NSUN3, FAM120AOS, MYL6, TMOD1, TBC1D17, HAGH, CYBRD1, TJP2, RPL41, PSMD9, OPA1, C9orf40, RAB13, ANK1, MORF4L1, RPS9, SNX3, ETFA, CDC37, BPGM, FEM1B, CZIB, DRAP1, CIZ1, ZRANB1, FAM204A, PCGF5, MARCHF6, NEK1, ATP5PO, ANKRD9, RPS15, HTRA2, CNOT6, SNRPD2, RPS3A, SMARCD3, CCNG1, GID8, RPS13, MSI2, TBC1D25, H1-2, GPR146, MXD4, UROD, SRSF3, GADD45A, TMEM14B, H2BC18, GCNT2, PPM1A, FDFT1, PERP, RPL11, SYF2, ATG4D, CISD2, FURIN, GID4, AZIN1, CAMLG, ZER1, MVD, RPL12, KCTD9, EIF3J, RPS18, H2AC25, CDKL1, SVIP, RPS27, METTL9, PSMB7, DEPP1, PTRHD1, PPDPF, AQP1, MXI1, POLR2J, PSEN2, RPS5, C2orf69, ATP5ME, KLHDC2, RPS15A, HDGFL3, ID1, FIS1, KXD1, PSMC3, UBE3B, YPEL5, TMCC2, ANAPC16, RMND5A, GPX4, WDR83OS, CIAO2A, PCTP, C1orf122, UBE2M, YPEL3, FAU, CLCN3, SLC48A1, VCF1, CLIC2, RPLP1, GPX1, FAXDC2, PTP4A2, PPP6C, LSM1, SKP1, IFT20, CNTLN, RHOB, RPL35, NNMT, NUDT2, AKR1C3, SCOC, IFI27, RPL9, PTS, PPT2, COX7A2L, NDUFA11, H2AC20, STRAP, H2BC11, THOC7, TMEM9, RPL24, CREBL2, USP48, GADD45B, RPL7, SLC18B1, PCBP2, KEL, MIEN1, CTDNEP1, YPEL4, RNF14, CCDC91, DCAF11, SMIM5, TAL1, DPF3, ANKH, STRN3, EIF3B, SMIM1, H2BC5, NDUFA2, PSME4, DCAF8, MPC2, GNAS, RPL13A, CALCOCO2, ALAS2, MRPL43, FOXO4, DAP, PPP3R1, CHMP5, ACYP1, YIPF2, RPL6, RNF139, UQCRQ, RBM8A, TUBB4B, NET1, COA8, SPSB3, RPS17, GBA2, COX7C, RGS10, CKS1B, OPTN, USP7, TNIP1, HPS1, OSBP2, PI4K2B, ALKBH5, AP2M1, ACKR1, RAB6B, SLC9D1, RIPOR3, PSKH1, SNRPN, PTK2, TRMT1, COQ7, FBXO30, BLOC1S2, FRA10AC1, PA2G4, ZC3H6, TMEM63B, ALDH5A1, HEBP1, GADD45G, PDCL, ING1, ARF4, ATP5PF, TXNL1, RILP, NPRL3, CDIPT, OXSM, IGF2BP2, MPP1, ABTB1, SZRD1, SLC6A9, TBCEL, RPL36, PCIF1

Column: 41598_2021_96095_MOESM3_ESM.xlsx-Down-regulated_cluster-Unnamed_0; 41598_2021_96095_MOESM3_ESM.xlsx-Down-regulated_cluster-Gene
Caption: Hopkins statistic (H = 0.60). ANOVA with a Dunnett post-hoc test between the early (**2**)  Supplementary Information 3
Genes (440): AHNAK, CRYBG1, CD53, PLCG2, CXCR4, DEPDC5, MARCHF7, OAS2, RAB3D, MPEG1, AAR2, DUSP7, ZBTB40, SLAMF7, CCDC71, MFAP1, ADGRE5, DDX23, EFL1, MYH9, DSE, RPS6KA4, GIMAP6, MAFB, ZNF622, RCSD1, FPR2, ELF4, IGF2R, MOGS, ADA2, RAB29, GAB3, ITPRIPL1, FERMT3, CPVL, RAB8A, INPP4A, CSNK1G1, VCL, LFNG, FAM120B, RARA, DDX17, CSF2RB, GIMAP5, MGAT5, FGD2, ENTPD1, RUFY1, JADE2, PAG1, CXCR2, DOLPP1, TNFAIP2, ZNF281, RNF125, CSTF1, PARP1, SSH2, NAAA, SPN, MCMBP, RIPOR2, SEMA4B, RPS6KA3, TNFRSF8, TTC16, KIF3C, MR1, TUBB1, SDHC, UBE2L3, IL16, TRANK1, RCOR1, SIRPA, KAZN, NCK2, WDFY4, SHTN1, ZNF689, NAGK, PIK3CG, VIRMA, PTGDR, CNDP2, TUG1, ZNF75A, TBC1D14, NEDD9, RCC2, TAF8, RGS19, MTHFR, F13A1, NHSL2, PTPN9, C2CD5, ZNF641, MICB, TRIM52, ZNF831, UBASH3B, IRF2BPL, TNRC18, IGSF8, FGL2, RHOBTB2, PREX1, TGIF2, EDEM2, SH2B3, TRIM21, EDRF1, TCF20, GBF1, ARMC7, PEAK3, PRAG1, MX2, LDLRAP1, LPXN, POGK, SEMA4A, HS3ST3B1, ABAT, DYRK2, EXTL3, ASXL2, CBX1, RBM12, RHOH, TRIM26, LCLAT1, CX3CR1, SIPA1L1, CHST15, GLT1D1, N4BP1, RAB9A, TRAM2, MARCHF1, C16orf54, NUDT5, FCRL6, SLC30A7, ALG2, CARD8, INAFM2, SH2D3C, ZC3H7B, E2F3, BUD13, MPIG6B, TM9SF2, ATP11A, CREBRF, MAP3K5, FAM117B, PTCH1, ZC3H4, PJA1, MERTK, ABI3, AKAP13, TMEM260, ZNF710, LHFPL2, SLC35B2, UNC50, METTL3, PWWP2B, PRRC1, DNMBP, CELF2, FBXO38, TXNIP, RAP1GAP2, PRF1, C3AR1, CCR1, SNX20, RFWD3, SPHK2, GRK5, DHX35, DOK3, IL21R, SEC24D, CHFR, DISC1, RAP1GDS1, DPF2, TLR8, SAMHD1, SLC35E3, GPR183, GPR27, SIDT1, RPN2, RNF130, ADGRE2, AVL9, LRRK1, FUS, HRH2, MS4A7, ARID1A, CTSC, HLA-F, SYT11, ACTR2, TAOK3, TBXAS1, DDX28, SH3BP5, BLOC1S3, PLXDC2, NFKB1, NOTCH1, PISD, CPNE5, ARID3A, TECPR2, MANBA, IL1R2, PRR5L, SLC25A35, CREB3L2, RIPK1, KLF4, PLEKHF1, TXLNA, RNF216, DAPK1, GNS, TSPAN14, BTN2A1, LY75, TMED4, TRAF6, SLC1A3, KLF13, CASP8, PCED1B, SLAMF6, IRF8, DHX8, KIAA0040, DFFB, GIMAP8, PPP6R3, SLFN11, MGAT2, SYK, MGA, GIT2, SLC8A1, CNOT10, TAF2, TOR1AIP1, TLR1, RIMOC1, KCNE1, SNTB2, PTGER2, FKBP11, FOXN2, MAPK1IP1L, ADAM19, CD180, ATP2B4, ZNF264, HDHD5, GTF3C2, MED1, RBM47, ANXA5, TES, MPV17, BAG5, MAP3K3, PRDM1, PARP4, WRAP73, TRIM35, HIBCH, TSHZ1, CTR9, ZNF701, CSF1R, DIDO1, WDR1, IRAG1, PAFAH2, ENPP5, ZC3H10, CHD8, FAM217B, GLG1, SLCO3A1, METTL25B, ARHGAP27, FBXL12, STING1, SP100, FCRL3, RASGEF1B, P2RY13, LARP4B, MYD88, CALHM2, GMEB1, TSHZ3, TMEM43, DIAPH1, ZSWIM6, ADAP2, TK2, ZNF148, C3orf62, SERINC3, RESF1, CHST14, TLN1, DUSP6, FNIP2, U2AF2, LRFN1, SGPL1, MEGF9, CXCR1, AP3M1, CYB561A3, DOCK8, LRRC8C, ZNF200, APEX2, ELF1, SLC38A10, CKAP4, CDC42EP2, KLF7, CAMK1D, SNX27, COPG1, DENND1B, TGFBR2, SEMA4D, NIBAN1, TRMO, TMEM127, ANKRD44, MTSS1, DCAF7, APH1B, ITPKB, NUP188, EXT1, SEPTIN9, MAP2K1, KCNJ15, CCNJL, EDC3, DNAJC27, NAGA, TBC1D5, SORL1, SLC61A1, IRF5, SLA, HPS6, ADRB2, XYLT1, BCL10, ALDH16A1, SLC35A4, DGLUCY, FRAT1, RNASEL, EYA3, BTN3A3, TLR2, SLC31A2, WDR82, KIF13B, C11orf24, SERPINB9, UBXN11, MAML1, IGSF6, PARP14, ACSL5, SLC16A7, KATNBL1, HMOX2, IL18R1, TMCC3, DOCK11, CREB5, UPF1, ATF6, APOL6, PPM1M, CORO1A, INTS5, CASP10, CNEP1R1, PPWD1, TMEM229B, ARPC1B, SLC37A2, BCLAF3, HVCN1, FADD, POU2AF1, SLC24A4, FMNL3, ARHGAP1, CSTF2, CCR5, SIGLEC9, SEMA4C, PIAS1, SLCO4C1, SPATA13, ZNF557, REM2, FAM78A, LIX1L, CEBPD, STEAP4, SOCS1, GRK3, CACUL1, PDSS2, TMBIM6, TBC1D9B, ZNF585A

Column: 41598_2021_Article_96095.nxml--Gene_ID; 41598_2021_Article_96095.nxml--Gene_name
Caption: data obtained using the current longitudinal study. The mean RMSE obtained from a 10-repeat **5**  Coefficients of the contributing transcripts when the prediction model was performed with alpha = 0.3. Shown are the 30 transcripts that were present in all the repetitions and the coefficient is the mean of the 10 repetitions. All transcripts were found as significant with the linear regression method, after power. Transcripts with a positive slope were included in the up-regulated cluster and transcripts with a negative slope were included in the down-regulated clusterAC100810.1KLF10MARCH6AIDAAPOPT1C11orf96CISD2PI4K2BZNF641AC083862.2NUDT5AAR2GBF1MGAT2EFL1ATF6FPR2GPR183TRIM35MS4A7SH2D3CCCR1CNDP2POU2AF1GIMAP6SAMHD1FADDAP3M1C3AR1HIBCH
Genes (28): GIMAP6, FPR2, MGAT2, AIDA, ATF6, PI4K2B, HIBCH, SH2D3C, CISD2, SAMHD1, GPR183, MARCHF6, NUDT5, AP3M1, GBF1, CCR1, COA8, ZNF641, TRIM35, C3AR1, POU2AF1, EFL1, C11orf96, FADD, KLF10, MS4A7, AAR2, CNDP2

Column: 41598_2021_96095_MOESM2_ESM.xlsx-Up-regulated_cluster-Unnamed_0
Caption: (H = 0.60). ANOVA with a Dunnett post-hoc test between the early (2 h 2**1**)  Supplementary Information 2
Genes (206): CCNG1, SMC4, FLACC1, GSPT1, RANBP10, VAPB, TXNL4A, ORC4, MRPL14, UBA52, RPL21, MARCHF2, EVI2A, TMEM14C, TBL1XR1, CENPK, C11orf96, AHSP, TANGO2, ITGB3BP, SPECC1, YBX1, CCT2, OST4, RPL37, PALS2, YOD1, NAP1L4, SH3GLB2, CDIPT, RAB2B, MXI1, GKAP1, FEM1B, LARP1B, TMEM70, CREG1, CDKL1, POLR1D, HEXIM1, NKAPD1, YIPF6, TBPL1, MARCHF6, AIDA, PPP1CB, ENTPD5, SNCA, PCGF5, PPDPF, ZRANB1, MCUR1, CISD2, BTF3, PPM1A, RNF11, GMPS, PBX1, ADD1, PCBP2, TPGS2, USP12, OPA1, CDC42EP4, NAPG, NCOA4, CCDC91, RPL35A, UBB, TRAK2, TRMT5, SNX3, BIRC2, CMBL, MKRN1, KANK2, TNS1, FAM133B, ABHD4, TOGARAM1, TMEM14B, CYB5R3, BNIP3L, ZDHHC2, FUNDC2, WNK1, KEL, TLCD4, DCAF10, LZTFL1, PRDX6, IFT52, DCTPP1, MFN2, LRRCC1, RBX1, KCMF1, REXO2, NEK1, CNTLN, FECH, ADIPOR1, MTCH1, HDGF, CCT4, AKAP7, SYF2, UQCR11, COPS3, EIF5, SPTB, NUDT4, ACYP1, RAP2A, MXD4, TFDP1, UXT, KLHL18, NFIA, ATP5F1C, BBS7, RIOK2, ANAPC13, PLD6, MAN1A2, SCLT1, RPL30, C11orf71, RLIG1, MICAL2, HBG2, LTAP1, WDR59, TPT1, DPH3, MBNL3, SLC14A1, ASCC2, COPS5, SELENBP1, SMDT1, CCDC18, HBD, KLF10, SLC2A1, ALAS2, HTRA2, JAZF1, GPR146, RAB6B, FKBP1B, CCNDBP1, RNF139, CAPRIN2, MGST3, RPS13, IFIT1B, KIF20B, SIAH2, GMPR, PCTP, THAP11, PSMF1, PI4K2B, TTC1, CCDC15, CCNI, RILP, COX6B1, BCL2L13, ABCC4, PLAG1, CHPT1, PIGC, C9orf40, RPL32, TRIM10, KAT2B, KICS2, FBXO9, TBCEL, STMP1, SLF1, EIF1B, TIMM23, ATOSB, CCDC7, PCMTD2, ISCU, COXFA4, TRIM58, COX20, TENT5C, RNF14, BCL2L1, XK, RHBDD1, BMP2K, EPB42, DENND4A, VRK1, SLC25A53, ZFAND5, CYBRD1, COA8, FAM204A
